Paper: PMC5844802
Source: Rummagene, which extracts columns of genes from supplementary tables. Genes are given as human symbols even where the study used another organism, and not in the table's order.

Column: NIHMS914538-supplement-2.xlsx-proteinGroups-Gene_names
Caption: identified proteins that bind to the WNT5A promoter together with FOXC1 (Fig. 2E and **Supplementary Table 1**)
Genes (289): PSMA3, FUBP1, CLIC1, ANP32E, FLNC, TP53, HNRNPA3, FKBP4, KHDRBS1, RPL13, G6PD, CNN3, PRDX1, HNRNPA0, VIM, LMO7, FOXC1, H1-5, RFC2, SCYL2, RPS21, PEBP1, MCM3, APRT, TKT, PDIA3, MDH1, CCAR2, RPL12, HNRNPA1, DDX46, H1-0, ACLY, ERH, NOP2, SNRPF, ACTN4, RCC1, PAWR, TPD52L2, FHIP1B, CALML5, HNRNPH3, TAX1BP3, P4HB, CCT6A, NACA, CNDP2, SPANXB1, ACAT2, MBNL1, FLNB, ACTG1, FKBP1A, YWHAE, YBX1, DHX9, RBM39, RFC4, ITGA3, PLIN3, DDX42, DCD, KHSRP, PTBP1, CAPZB, SNRPD2, RPS16, GPATCH11, SNRPE, H4C1, HNRNPM, RPL18A, HSP90B1, CORO1C, ETFA, THOC2, EEF1B2, LASP1, RAN, MCMBP, HNRNPR, ZC3H14, FARSA, ENO1, TGM2, ZBTB33, CTNNBL1, HNRNPUL1, RNF20, ICAM1, IMPDH2, PA2G4, SEC23A, TPI1, PRPF6, PUF60, RPS5, HSP90AA1, PTTG1IP, RPS8, SARNP, H1-2, YWHAZ, MYH9, ALDOA, CACYBP, LMNA, SF3A3, TARDBP, GBE1, DDX17, EFTUD2, CLTC, MATR3, AMOT, HNRNPA2B1, HNRNPAB, PSMD2, SFPQ, ILF2, VCP, COPZ1, MIF, MYH10, ATP5F1B, CALM1, H1-4, ADSL, EWSR1, TRIM28, NCEH1, CCT2, DNAJB1, ZFR, LDHA, GTF2F1, CAPZA1, LSM6, LMNB2, TLN1, FUBP3, CAP2, POLDIP3, TAGLN2, SH3BGRL3, RPS14, ITGB1, RPL11, SFN, HSPA5, OGT, RPL4, TPR, CAP1, PCNA, LSM5, PLEKHG5, HSPA9, PRPF8, RPS4X, SSBP1, EIF6, UGDH, USP14, PSME3, VDAC2, GAPDH, SSRP1, STIP1, AHNAK, ALPI, RPL18, PHB2, FASN, IMMT, GPR171, ATP5F1A, ALDOC, PDLIM1, RPS3, DPYSL2, CDKN2AIP, PPIA, MAP4, GMPS, XRCC5, CFL1, EIF3F, AHCY, ACTBL2, PFN1, CMPK1, PAICS, ESYT1, SLTM, JUP, SERPINB12, SNRPD3, ADRM1, VCL, PCBP1, XRCC6, EEF1G, ANXA7, RPS20, HNRNPH1, DSTN, CKB, ANXA1, LCP1, DDX5, PLEC, NONO, S100A8, PKM, ZDHHC20, ANXA3, DLD, SNRPB2, HNRNPF, KPNA2, HNRNPC, PDIA6, RPL29, TALDO1, HMOX2, HSPD1, EEF2, GNG12, PTMA, TFRC, PARP1, TXNDC5, HNRNPK, CAD, RBM14, KIFC1, SMC3, TOMM22, PGK1, HNRNPU, H1-10, NPM3, MDH2, SPTBN1, LGALS1, VTA1, SF1, HNRNPL, GTF2I, ELAVL1, MSN, LDHB, PDIA4, PPP1CB, RPSA, FLNA, BUB3, EPRS1, NPM1, CAPG, MTHFD1, RPL14, RPS28, DBN1, TPM4, H3C15, PAFAH1B3, KRT6B, ATP6V1C1, HSPB1, EIF4A3, KPNB1, YWHAQ, PLAA, HSPA8, GDI2, HNRNPD, GLS, HP1BP3, CCT5, SF3A1, AP1M1, RPL7A, HSP90AB1, HNRNPDL, RBX1, PRPF19
